Paper: PMC12640851
Source: Rummagene, which extracts columns of genes from supplementary tables. Genes are given as human symbols even where the study used another organism, and not in the table's order.

Column: fimmu-16-1652888.nxml-Table_3-Gene_name
Genes (10): CDKN2A, CX3CL1, TMEM74, ITPR1, NKX2-3, ERBB2, EGFR, NRG2, BCL2, IFNG
